Paper: PMC9229908
Source: Rummagene, which extracts columns of genes from supplementary tables. Genes are given as human symbols even where the study used another organism, and not in the table's order.

Column: v1.xml-Table_1-Unnamed_0
Genes (29): IL13 IL4 NFKB1 RELA FOXO1 IL5 IL12B IL23A TTC1 TYK2 AKT1 UBLCP1 IFNGR2 MCCD1 TNNT2 PLCB1 IL23R ICAM1 PIPOX STAT3 IFNGR1 GNAQ DES IL2 PIK3R1 ADRA1B TNNI3 POU5F1 LCE3A
